Paper: PMC11111075
Source: Rummagene, which extracts columns of genes from supplementary tables. Genes are given as human symbols even where the study used another organism, and not in the table's order.

Column: pone.0303115.s001.xlsx-Mn_SOD-Well_Position
Genes (14): ARHGEF15, ATP5PF, BAG6, C6orf47, CLIC1, F2, F3, F5, F7, F8, GPANK1, HMX1, PRB3, RLN2
